Source: Rummagene, which extracts columns of genes from supplementary tables. Genes are given as human symbols even where the study used another organism, and not in the table's order.

Genes (2328): APBA2, PTPRR, NUAK1, NR2E1, TNFSF11, HS3ST2, H2BC21, C10orf67, H1-2, ACVR1C, IGFL2, TEAD4, NTN5, MYCN, HORMAD1, CAV1, GRHL3, TGFB3, LRRC39, ITM2C, RNF212, CABYR, CLVS1, RLN2, FADS2, ACOX2, CNDP1, THBS1, FOSL1, ASB12, CYP2C8, FBXO27, GOLT1A, PGF, CHST10, ADH7, INKA1, IGFBP5, RAB19, PMAIP1, CORIN, GNG4, ASTL, NKAIN4, KCTD15, ARK2C, KRTAP4-1, TLE2, KCNK10, MFRP, SACK1C, CFAP92, MUC15, NEXN, TNFSF9, VWA7, IDH1, KISS1, KRT13, POU3F1, H2BC18, IL12RB2, SCD, BCAS1, NEBL, STX2, CAPN8, RBM11, CHRNA7, CPS1, NECAB2, LRRIQ4, GOLGA8B, BMPR1B, MSC, FBXW10, SLC45A3, DKK2, PLAU, TSKS, KCNJ8, BNC1, ELFN2, SLC46A3, SCN1B, MIA, ATP8B2, OR2B6, ZSCAN4, ZNF492, HNF1B, CNGA1, KCNK9, DLK2, SPINK1, ENDOU, TLL1, SFTPA2, STC2, UGT2B7, CSPG4, ARSI, PDGFRB, ID3, LRRC55, FBXO15, DNAJB13, TRNP1, PLA2G10, NXPH4, PPP1R1B, PAX9, DNER, NIPAL4, RHOU, FKBP10, TMEM200A, SOWAHB, BDNF, SYT3, SULT1E1, PLIN4, ZNF296, ODAD2, SCN9A, S100A10, ADRB1, TMEM184A, PCDHB16, TPSAB1, TTYH1, PCSK9, SPESP1, NAPSA, SNAP25, ATF3, ARHGAP6, MTUS2, PCDHGA9, DLL3, PTGDS, TNFAIP2, SLC39A2, ZNF98, SH3TC2, FNDC1, CDCA7, VAT1L, TMEM74, TNC, SLC30A4, DEGS2, DEPP1, AMPH, PCDHB9, CALD1, CHST2, THSD1, PRPH2, NNMT, SHOX2, TTLL7, TUBB2A, AGPAT4, STARD4, MUC16, BHMT, AKR1E2, DMC1, SLC34A3, MEDAG, SLC52A1, UPK1B, ADAMTS5, DCDC1, CSAG3, KLF12, ETV4, CPT1C, IGSF1, CD248, RASGEF1A, PSCA, ELOVL2, ITGA2B, ADRA1D, UGT2B15, HOXB3, BMP6, GDF7, PLPP4, DLX3, BEX2, DDN, FAM43B, ZNF311, CACNA1I, PM20D1, BASP1, FADS6, AGMO, ADAMTS10, GDF5, NUDT11, WFIKKN1, SULF1, UGT1A3, PRTFDC1, NTF4, MRAP2, SELENBP1, EPS8L3, CDH13, DBN1, PIWIL4, SEMA3D, NUPR2, ENTREP2, ISL1, MACC1, KSR2, ENO3, FUT3, ANKH, UGT1A10, OSBPL6, FRMD5, GCLC, DMRT3, ECM1, HOXB6, MESP1, SEMA5B, PPM1J, SLC7A5, TIMP2, DKK1, CRYAB, MMP11, BAG2, HOXB13, MAGI1, DUOXA1, RNF183, ZNF471, WNT3, CHN2, ANKFN1, H2BC11, CAPN9, TMC7, KCNN4, SMAD6, CCN2, FBLN1, CACNA2D1, AMY2B, REN, ADAMTS7, FAM50B, AJAP1, DRP2, RFX8, CYP1A1, VIM, PMFBP1, PPP1R14D, CFHR3, EHF, PLOD2, ERP27, PABPC4L, SCG2, HSD17B14, BCAT2, CRACR2B, NTM, EVC, GPD1L, SYNGR3, RETREG1, H3C4, KLHDC9, B3GNT4, METRN, CRABP2, HOMER2, GSTM4, CDCA7L, RIMS2, HSD17B2, COL5A2, SP5, POPDC1, BMAL2, WSCD2, ZNF439, ATP10A, FAM178B, RAPSN, HAS1, ACAN, POF1B, SCART1, ANGPT1, FOXQ1, IQCN, EPHA10, SCIN, SLC7A9, CAMK1D, PPP1R9A, IGDCC3, SH3GL3, PNMA8B, CA4, PCDHGC5, XKR9, TREM1, CELF4, PCDHGA4, KRTCAP3, HEG1, DOK5, RASL10A, ACOXL, MISP3, H2BC8, PCDHB2, CLEC11A, TNNT1, LRRC17, THY1, HOXB8, SDS, FIBIN, GGT6, STMN3, PROC, CPA4, CAMK2N1, PPP2R2C, RHEX, TMEM139, MAGEA11, RIPOR3, AOX1, TRPM5, CECR2, MUC2, DEPDC7, MKRN3, CNTNAP2, GJB7, NUAK2, ADGRV1, GSTT1, PLAT, OVGP1, PRTG, MAPK8IP2, STK32B, PDE9A, TRIB2, ADAMTS6, NPAS2, LAMA2, ASIC3, NKD1, CBS, PGBD5, PSD2, MGAT5B, TBX18, C11orf96, STAG3, SPTLC3, HAS3, PLCH2, MMRN2, AIM2, RGL3, DUOX2, SRD5A2, EREG, AKR1C3, GRM5, HRCT1, ANKRD65, CLIC3, HOXC13, HS3ST1, MSX2, FOLR1, PID1, CPZ, CEACAM1, CYP11A1, EYA2, RASD2, MPP3, POPDC3, TNFAIP6, LGI2, PXDNL, PCDHGA3, GSTM2, HOXC6, PPP1R1C, CRISPLD1, RAET1G, ANKRD36B, FUT9, COCH, SLC9A2, SCT, KEL, DGKG, CCSER1, KIF12, TLR3, CDH23, ASPG, DEMA1, EFEMP2, CPE, GRP, CCDC184, RET, CEP112, FOLH1, SLIT2, MAGED4, NEIL3, CELSR3, HGF, CLEC18A, CCBE1, WNT9A, PLCD1, ISLR2, LURAP1, ZMYND12, HSPA12A, FBN2, LIN28B, PLAC1, EIF5A2, MAP1B, SERPINF1, SEMA7A, ZFP3, RIBC2, IGF2BP2, KRT15, IL1RN, ACKR2, CGN, PCDHGA7, FRMPD1, ADGRF1, BCO1, NCMAP, FBXW10B, IL33R, KCNE1, SLC40A1, ZPLD1, ALKAL1, TMEM45A, ASPNAT, RPL39L, OR13A1, SV2A, PRKG1, GSDMB, GPR162, RAB39B, ZNF469, VSIG10L, CAPS, ATF7IP2, CD177, SLC16A1, UCHL1, CKMT1A, HS6ST3, OLFML2A, ALDH1L2, RASGRF1, OSMR, CPM, APLP1, TLL2, ROR1, PACRG, GPR15LG, NPTXR, FBLN7, GAS7, TNFSF10, AEBP1, PRSS21, CYP2J2, CDIP1, MMP1, SPSB4, PTGS2, ANKRD22, KLK4, KRTAP5-1, BDKRB2, TMEM125, GPR156, CDKL2, PLCH1, PLA2G4A, SERPINA5, C12orf56, TRIM36, PRRT1, PLEKHG7, SYT14, CDKN2B, SPOCK3, SLC4A4, CDK5R2, COL8A1, XKRX, KANK4, ZSCAN1, SLC16A2, GLB1L2, RASD1, GPR78, SUSD2, TBC1D3H, GPM6B, H3C14, UBASH3B, SLC13A5, POSTN, RHPN1, PLS1, VSIG1, PLEKHH2, CCL11, S100P, HOXD1, CAMK2A, FUT6, PCDHA1, FIGN, MSLN, C10orf105, BANK1, GJB1, FOXD3, MXRA8, GAL, BNC2, C2CD4A, DLL1, ASS1, EBF2, PAQR8, HSD3B1, NR1I2, CFAP206, UGT1A1, KCP, RNF43, SULT1A2, CNTLN, ADPRHL1, EGLN3, TESC, COL5A3, CADPS, ITGB3, BAMBI, TMEM130, RBMS3, TRIM6, CXCL12, MFAP2, MCF2L, ZG16B, GLOD5, FOXF2, FGF5, MYRF, DSEL, SCNN1A, CYP2C18, HOXC5, NMU, XK, MMEL1, ZNF610, F2RL3, FHAD1, IL9R, OSR1, C12orf75, STC1, COLEC12, SUSD4, DKK4, ST6GALNAC5, BEGAIN, MAPK12, NPIPB13, LUM, DLEC1, PRSS3, FAXC, ESRRG, MEIS3, SYT16, PTPRD, FIBCD1, ANOS1, GRIN2D, SPTSSB, XYLT1, RASSF9, BEND6, LIF, OLFM2, XG, KLF14, ADAMTSL5, SORCS2, GFOD1, SMPDL3B, TNFSF4, RBBP8NL, SCN5A, EGR1, H3C8, TEAD2, C1QTNF2, PRELID3A, GPT, SLC5A5, CYSRT1, ECEL1, ITGA5, IRX5, MAGEA12, FOXH1, SULF2, SMIM10L2A, OGDHL, TMEM163, BNIP5, SLC44A3, OBSCN, WDR72, PTHLH, EDN1, SERPINB7, ABCA10, ALDH1A3, TUBB6, ZFY, EPPK1, KLHL38, MMP16, NKX3-2, CTSH, CCDC169, ERICH5, NXN, FOXA3, PCDHGB7, EPDR1, OSR2, KCNK12, MAGEA2, MATN3, KRTAP5-10, RTN4RL2, MST1, MYC, FAM131B, TBX6, TSPAN8, CCN4, COL6A1, H2BC9, NPBWR1, LIPC, TRIM54, TUBB2B, F3, ADAMTS12, BEX4, PPEF1, TFF2, COL11A1, FABP6, SYTL2, SGIP1, UNC5A, FMO1, CCDC68, GUCA1A, DNASE1L2, SPIRE2, GDF10, NDRG2, FZD8, SLC16A6, NID2, FNDC4, CTSC, ANK2, CTNND2, AK7, KCNQ5, UBXN10, NQO1, CAPN5, TRPV6, POU5F1, ENTPD3, HOXC11, SDC2, SCNN1B, PIGR, PRICKLE1, IL17C, FGF2, FILIP1L, ADM5, IGFBPL1, DYNLRB2, ADORA1, ZNF114, CYP4F22, CST6, DPEP1, CCDC8, CYBRD1, CEBPA, PRND, RSPO3, CCL21, ZNF385B, NCKAP5, GRAMD2A, CST1, IFI27, ST3GAL4, RADIL, ADAMTS2, CNTN3, KRT34, COL24A1, AKAP12, AQP7, MCHR1, RAP1GAP, HS6ST2, DAPL1, GCOM1, KRT20, OPCML, MYB, HSD17B3, TTC23L, OTOF, FBLN2, MAOB, TNNC1, LCN12, SYT8, ACP7, RASGRF2, CATSPERB, ANXA9, HTRA1, TGFBR3, RAB36, VANGL2, MFAP3L, KIAA0319, ROPN1B, PKIB, ZNF257, TRAK1, PLCE1, HTRA3, SLC7A8, GLIS2, SEMA3A, GJB6, GRIA3, SNAI1, EMP1, NOTUM, GALNT12, COL12A1, MEX3B, ELOVL4, ENPP1, CCIN, AFAP1L2, NHERF4, SEMA5A, RND1, KCNQ1, ADAP1, SOSTDC1, PRDM8, SPEG, SLC30A3, NETO2, SLC1A1, PYGO1, TMEM45B, GPRIN1, LAYN, SRPX, EN2, CGB7, AHRR, SCNN1D, MEST, TINAGL1, ANKRD1, JPH1, SLC6A2, ESPNL, COL22A1, TMEM132B, FAM3B, OMD, APCDD1L, PTPN20, SIGLEC5, CDON, HPGD, MACROD2, ANGPTL2, LEP, SLC24A3, FRMPD2, VIPR1, AQP5, ATP6V0A4, SLC24A2, TMT1A, PTPRQ, SLC28A3, SGSM1, CCNP, GDF15, UPK2, NPAS3, PCDHGB5, CAPN13, RAB3B, CHRD, DDIT4, DLX2, LRAT, ALPL, ARHGEF37, PDE3A, NKD2, HMGCS2, SLC23A3, FEZF1, NPR3, VSTM2L, MME, PLEKHA4, SLC43A1, PRRX2, LIFR, PYROXD2, KIRREL1, SUSD5, CLCN4, BDKRB1, PCOLCE2, TMEM61, ATP1B1, SRSF12, SLC16A5, PKD1L2, SVOPL, TERT, RARRES1, ARL10, BACH2, ASPN, MRC2, NEK10, HTR1D, ULBP1, STK31, PRB3, NT5E, ATP6V1B1, ZNF823, NOSTRIN, FAM78B, EVA1A, TJP3, KRT7, TRIM74, TBX3, SIGLEC15, REEP6, ENPP5, CRTAC1, FMNL2, NETO1, WNT2, RGS2, ANKLE1, UNC5C, PNMA5, DNAJC6, RASSF6, H2AC7, LTBP2, DACT1, RORC, SPON2, TPSB2, CALHM5, DAPK1, IL24, ACTL8, CLTCL1, IBSP, UCP2, MAL, UGT8, CYP4F8, MCOLN3, PRR15L, KCNK15, ZYG11A, S100A5, HS3ST5, WNT7A, SPAG17, AMT, NWD2, BCL2L10, ANXA6, SH3BP5, ST3GAL5, SCN2A, CRLF1, TBX2, FGF14, INSC, GAS6, NLRP2, PNMT, H2AC18, PPARG, JCAD, COX7A1, SMOC1, CDH15, SNCAIP, PTCHD4, RAB3IL1, PLXNB3, FBLN5, TBC1D3C, CFAP96, CEACAM7, BMPER, EPHX4, B3GALT5, ADH6, ERLN, SLC6A4, HMGA2, CAVIN1, CORO6, FAM174B, KRT81, PCDH7, COX6B2, PPM1N, CEMIP, C6orf141, SLC5A11, IL31RA, LHX2, FGFR2, GPSM1, CD320, PAQR5, PTGES, PDGFC, GLIS1, PLCD3, COPZ2, PITX1, TM6SF2, FSD1, PPP4R4, ACSBG1, WNT7B, GXYLT2, CSMD2, HAGHL, CCR3, CAB39L, SLC47A2, LSAMP, SLC9A4, SERPINE1, CHRNB4, FHOD3, PPM1H, FOXL2NB, LONRF3, NTNG2, CNRIP1, CYP26B1, ITGB6, RPGRIP1, RANBP17, SGK1, HAS2, AMN, CHST3, CMKLR2, CDK14, SLC19A3, PRRX1, CA12, SOX2, FZD9, UGT1A9, HSPA4L, SLC4A11, ECSCR, CACNA2D3, ZDHHC19, NTSR1, BCL11A, CTSK, VSIG2, AGR2, ARSL, SDCBP2, RAB26, NCCRP1, PGAP4, LARGE2, UBE2QL1, TFF3, CARD11, CRYGN, ADD2, SLC46A2, FMOD, KLF8, BIK, ABCA13, DDIT4L, NRG4, LDLRAD3, CHAD, TMEM169, MMP17, GUCY2D, ASTN2, MITF, TMEM158, ZNF711, ALDH1L1, CGB5, ADAMTS20, ENOX1, HIC1, LDLR, LVRN, ANKRD34B, IL19, NT5M, LRP2, GATA2, TPSD1, MAOA, ETV1, RAPGEFL1, PPP2R2B, RIMS3, DENND5B, IP6K3, CDC42EP5, CYP4F11, EPGN, TENM2, ADAMTS3, FAM181B, UNC5CL, BHLHE41, NGFR, MISP, KCNJ12, PCBP3, EDAR, TCF7L1, HPCAL4, PLXNA4, STRC, HDC, SELENOM, HMCN1, SPTBN5, MAB21L3, CARMIL3, CCNJL, TMEM59L, SCARF2, LIPE, TM7SF2, PKHD1, ITGA11, SOX15, FAR2, JPH2, CYP8B1, DCST2, COL3A1, CES3, CORO2B, ALOX15B, IGFBP3, F2RL1, CRH, GARNL3, FLNA, KATNAL1, PCDHGA10, GABBR2, GPR158, BTG2, GGT5, TMEM171, PTK6, PON3, RNF217, PTPRM, CHSY3, SULT1C2, MT1E, EVC2, LRRIQ1, KLHL4, KHDC1, KRTAP5-8, PTGR1, TH, SH2D5, THBS2, CABP7, TLCD4, PRR15, ACSM3, BEND5, ALOX12, EN1, COL6A5, KDELR3, FNDC11, DHRS3, SPON1, IFI16, MMP2, ABCC4, ADRA1B, LIMCH1, SLC25A41, MYO5C, AK4, GAS2, SPEF2, ITPKA, TEKT4, CYB5A, PKD1L1, FAM110B, SCN2B, ZIC5, CD36, MAGEL2, DCLK1, WT1, GTF2A1L, FERMT2, CLMP, PNMA2, CATSPER1, PNMA8A, ADAMTS14, H2BC15, PDZD2, DUSP1, KIRREL2, BNIP3, GRIN3B, ARFGEF3, WNT11, IRX2, FAM20C, ST8SIA2, NAV3, CFAP20DC, PDE4C, MUC20, ID2, LY6H, TENM3, MROH6, SYTL5, SOHLH2, TNN, WFDC13, GREB1, TNFRSF11B, ZDHHC2, UGT1A7, SV2C, LFNG, PRRT4, COL16A1, ARL9, SALL4, STEAP4, KLK1, TLE6, VGLL1, GLT8D2, RNF128, SDK1, ADAMTSL4, LBP, CDX1, TSPAN1, GPR63, ALDH4A1, TMEM200B, INPP5J, CRACDL, ADAM23, ADAMTSL1, SLC27A2, GDF1, PRR16, VWA5B1, MST1R, ANKRD2, GALNT15, SACS, BHLHE22, FBXO17, NALCN, TENT5B, ECM2, CH25H, PCP2, MAP1A, CD109, DCDC2, UST, BCL2L14, GRID2IP, RPS28, CYS1, TENM4, ISLR, CCDC160, MELTF, SLC38A3, KLHL35, EVX1, CKM, MEOX2, FAM90A1, CEACAM19, CAMK2B, VAV3, RNF39, UBQLNL, KCNJ15, FEZ1, MN1, CPA6, CAPN3, DCN, ASGR1, GSTA4, MUC21, P2RX6, TPPP3, KCNS3, NRXN3, BGN, ELAVL2, GREM1, ADGRL2, CAVIN3, PRAP1, KCNK5, FAM47E, TOX3, VEPH1, FOXD1, UPK3A, ADH1C, FJX1, P4HA3, SMO, APBB1, MRAS, DRD4, NUDT10, SLCO3A1, QPCT, LIPH, SLC35G2, FMO5, DNAJC22, LPA, LYVE1, CACNA1D, ZFPM2, ZNF737, MPPED2, RAMP1, SHROOM3, FGFR1, NPW, VASN, WNT8B, COL6A2, NPR1, PHLDA1, CCDC88A, ZNF552, TDRD9, MAMDC2, NMNAT2, TCEA3, MMP13, TSPAN12, CYP4F2, CAPN14, SULT1A1, KCNC3, MMP28, FSD1L, MTCL1, PMP22, MARCHF4, DPF1, SCN11A, GATM, TTLL10, KYNU, IRAK2, SYN1, EPHB2, TRPM6, NCAM2, SPACA4, CKMT1B, MAGIX, RBP1, SLAMF9, TFF1, TNS4, RADX, PLPPR4, TP53AIP1, SEC16B, DUSP8, ESR1, PGR, GDPD2, LIPG, AK5, CREB3L1, LRRC15, TSPAN2, ZIC2, S100A3, MOV10L1, KRTAP5-9, PCDHGA12, GSDME, FOXC2, PGLYRP2, H2BC4, CYTL1, NKAIN2, KLHL13, C2CD4D, A1BG, CYP4F12, SV2B, MAPK10, LRRN3, ACSM6, PLAG1, PTGFR, RPRM, MEGF10, LRG1, RBP7, CNIH3, ID1, AK8, KCNE4, ANKRD53, EMILIN1, DUSP5, GALNT5, SLC30A2, HOXD3, SUGCT, CLDN23, PLEKHF1, FBXL2, ALDH3A1, SPAG4, PRR29, STRA6, SHISA2, IGFL1, CAPNS2, CLEC18B, IGDCC4, SCML2, SCN3B, SPOCK1, PI15, GLI2, FRY, KCNA7, WNT5A, NYNRIN, TM4SF1, NXNL2, OXCT1, PCDHGA2, TIMP3, CSPG5, MAGEA6, HSPA12B, DPYSL3, SYT13, HHIPL1, C8orf48, PLA2G2F, NKX2-8, CPXM1, E2F7, PLIN5, SHH, IGF2BP1, TGFB1I1, PLEKHN1, CLCA4, IL13RA2, SH3RF3, SPOCD1, CAP2, MAN1A1, VAX2, ACER2, MLC1, APLNR, VTCN1, H1-3, CYP2S1, APLN, PCSK4, ICAM5, KCNIP3, LRRC4, TGFB2, FOXL1, CGREF1, AIFM3, HOXB5, KCNG1, SFTPD, FAM25A, GPC4, KLHDC7A, DNAJC12, GRAMD1C, STEAP1, LGALS4, HS3ST3A1, INHBA, MAP2, C1QL4, TSPAN11, SCD5, VCAN, RASL11B, RRAGD, ADIRF, RGMA, LDHD, TAS1R3, S100A4, GPR39, ADHFE1, SLC34A2, SLC16A10, TNFRSF11A, MT1G, CLDN10, SNCA, SOX11, SACK1E, KCNMB4, COL7A1, GSC, CNTN1, STAC, MYO1B, FSTL3, ADGRG6, SNX31, SCUBE2, SGCE, OLFML2B, PCLO, GTSF1, TM4SF19, OR2A4, LRGUK, HID1, LYPD6B, PTGIR, PACSIN1, CSMD1, MAGEA3, ENKUR, WNK4, NRCAM, FOXL2, ANXA10, ABCC9, MLLT11, GUCY1A1, EHD2, GPR176, KIF5C, PTGER3, RGS4, GAS1, FCRLB, GABBR1, SAMD5, DNAJB5, CCDC9B, NANOS3, PLAAT3, DZIP1L, C19orf18, CCN6, DHDH, FREM2, GPR143, CYP3A7, HOXB2, SLC14A1, BAIAP3, HOXD9, IL17RB, ADAMTS13, SULT2A1, CATSPERG, EFCC1, HCAR1, CDH2, TNNI2, AS3MT, PRKG2, CREG2, CASQ1, NEFL, PTH2R, ARL14, SLC6A20, PCSK5, NAALADL1, PCDHB5, KCNS1, XKR6, COMP, SEC14L2, SCG5, ZBTB7C, RNF186, GPX8, ENTPD8, LYPD6, MOGAT2, DNAI3, MXRA5, FAP, DEPTOR, SIDT1, DPT, NPY4R, B3GAT1, PDLIM4, CRISP3, PPP1R3C, PTCHD1, GIPR, IGFBP6, CPPED1, SLITRK4, SLAIN1, CALB1, COL8A2, SFRP4, CFTR, KCND2, CYP4Z1, GATA3, SRCIN1, TAC3, HOXA9, RPS4Y1, C9orf152, IL17RE, ZNF365, MYL11, NOX1, LEAP2, MAP10, SLC26A7, STRIP2, LURAP1L, FAM124A, CXorf49B, GDF6, ARTN, ELF3, SLC35F3, PRSS22, GJA5, GDPD3, COL1A2, ALPP, H3C10, CDH11, NPFFR2, SLC13A3, MFAP5, LRFN4, TPM2, TTYH2, PGBDF, PROM2, GPRC5C, SNAP91, ROBO1, NINL, TSPOAP1, PLAGL1, MAGEA4, OVCH2, LAMA1, COL6A3, DPYSL4, CLCNKB, SOX6, LAMP5, ANKRD24, FBXO2, MAGEA9B, C1GALT1C1L, ROR2, ALOX15, KCNT2, TSPAN5, ALOX5, GFPT2, MYADM, GSTM1, NLRP7, NRN1, GPRC5A, ZNF662, RGS20, GARIN1A, HOXD4, EPHB3, GPX2, SCARA3, PALM3, NLGN4X, CDA, F2RL2, PNMA6A, PCDHB7, PRAME, ACSL5, TMPRSS4, AKT3, COL1A1, SLC2A3, GATA6, IGSF22, ISM1, HIC2, UGT1A6, PALM2AKAP2, OLFML3, LOXL2, CYP27C1, FN1, DUSP4, CCL15, NOXA1, RHOD, FOXA1, GNGT1, LRRN2, GPC6, NPM2, KCNG3, TENM1, CFAP44, SEMA4B, IL1RAPL2, TAGLN3, POU2AF2, LMX1B, EPHB6, PPFIBP2, SGCD, PRSS8, AQP3, MYO15B, H2BC5, CIDEC, SERPINE2, LRCH2, DNAJC15, SLC16A4, MT1X, CHADL, ZBTB8B, SYNDIG1, TMPRSS2, ADM2, SHC3, NUPR1, BAALC, DGAT2, LGR5, UCN2, HR, ERBB4, EYA4, SNCG, TUBB3, CCDC110, KRT80, GOLGA8A, MKX, ODAPH, ACTL10, ABLIM2, CBY2, AREG, ZNF440, AVPR1A, ELF5, MYH15, BMP2, CYP2D6, ZNF626, C1QL1, MMP3, IL23A, TMEM121, NIBAN1, DKKL1, RASL10B, CCNI2, BCL2L15, AMOT, ZNF486, SETBP1, LRIG1, TRHDE, PTGDR2, SFRP1, INA, NOX4, MMP23B, UBE2E2, C5orf46, CACNA1A, UNC13D, PSORS1C1, GPRIN2, SAMD14, ACP3, IYD, RGS9BP, VILL, PCDH9, ID4, FGFR4, GABRP, MUC12, PCSK6, TMED7-TICAM2, PCP4L1, ZNF682, CCDC152, CCK, NPNT, LRFN1, ZC3H12B, ALCAM, DACH2, MAN1C1, GRM3, EML6, KCNN1, PTPRH, MB, LANCL3, FZD10, CIMAP3, GJB4, HOXC9, MT1F, CYP4F3, RASIP1, BICC1, PADI3, SPDEF, TMEM178A, MAT1A, LIMS3, SP6, IRAG2, PDE10A, S100A6, GAD1, COL15A1, AZGP1, B4GALNT3, H2BC17, CCN1, CCDC183, OAT, APOL1, GJC1, EDNRA, KDM5D, PKDCC, SLC44A5, BARX1, CES1, HOXA13, PMEPA1, FGF1, AHNAK2, MYCL, HS3ST6, IKZF2, YJEFN3, FREM1, CLDN9, MYBPC1, QPRT, SLCO1A2, HOXC8, PROS1, MYO16, BTBD16, DQX1, NR1H4, HTR1F, VSNL1, ANKRD45, THRB, FABP4, ONECUT2, MANEAL, MYO3B, APOL4, ATP8A2, NR3C1, PDGFRA, FAM3D, KRT12, GLIS3, CAMK2N2, CNTNAP3, ABCC3, AVIL, MASP2, REM1, GPR37, TFCP2L1, TPM1, HOXA6, TSHZ3, CFAP70, DMBX1, SLC2A6, CRISPLD2, SPNS3, LYNX1, TCHH, ALDH3B2, LGALS1, GUCA2A, TMC5, CERCAM, CMYA5, CTSE, DUOXA2, SLC4A3, HOGA1, ALPK2, ASIC1, SPATA17, KRT23, HP, WFDC2, LOXL4, ESYT3, H2BC7, TAS2R5, SCCPDH, ALDH8A1, SCNN1G, ADRB2, GRID1, CSAG1, PIR, LPL, EYA1, OR1J2, SRGAP3, SLC22A3, ARHGAP29, DAB1, ATP10B, CABP4, CDK6, NPB, SPARC, DOK7, CIMAP1C, EMX2, CCNA1, SCN8A, BPIFB1, SLC6A17, C4A, ROBO3, NAALADL2, GJA1, STS, SRMS, BCAM, ACSM1, EPYC, BTNL9, HEPHL1, LOX, SULT1B1, SH3GL2, LYPD5, CLDN3, DUSP2, CPNE4, PRSS12, PCDHB11, CGAS, L1CAM, CLIC6, GPX3, HOXD13, ASPHD1, TTC39A, SSC5D, DUOX1, TWIST1, KIF26B, DOCK3, ADAMTS4, GPAT3, FBP1, GDA, GLI3, GLI1, CGB3, SLCO5A1, PDE7B, WNT10A, CFAP251, EGR4, CPNE8, PCSK1, PLTP, INPP4B, RDM1, TNFRSF10C, OR10H1, COL27A1, PRDM5, REEP2, SAMD13, CYP4X1, SRPX2, FLRT3, ZDBF2, PCDHGB4, RCN3, DLX1, HNF4G, MOXD1, TMIE, APOBEC3B, KCNH4, FAM133A, ANGPTL4, CYP4B1, ITLN1, ANXA1, CHST6, BMP3, EDIL3, CATSPERZ, COL6A6, SALL1, GRIK4, DDAH1, RSPH1, COL9A2, P3H2, TEKT5, HECW1, SAXO5, NACAD, FBN1, ZNF879, GULP1, PRSS27, CCDC78, IGSF5, RARRES2, CYP2C9, BMP5, DNM1, HOXC10, FCHO1, EGF, ITGBL1, C1QTNF6, EVPLL, SLC44A4, MFSD6L, MGAM, CCL28, GPR85, HOXC4, DMRTA2, COL10A1, NSG1, GPR160, FMN1, LRFN2, REG4, CXCL17, CYP3A5, DZIP1, PCSK1N, FOXD4, ERN2, CNGB1, DNAH11, SAMD4A, SYT5, PADI1, ITGA9, SORL1, ITIH6, CAV2, TRIM31, IGLON5, COL13A1, MLPH, C1QTNF1, BNIPL, PYCR1, PLA2G4D, KIAA1549L, ISYNA1, GPR161, PALLD, PRICKLE4, RORA, S1PR5, CD200, CCDC74B, ALDH1A2, COL2A1, MEP1A, ST6GAL2, RHOXF1, SLC38A4, PHACTR3, SYNGR1, HYCC1, PLAAT1, CPAMD8, ADAM12, NOG, PVALB, AKR1C2, TRIM17, TP63, PDGFRL, NTS, SLC5A7, TMEM119, CPED1, ARID3A, MAGED4B, HEPH, H4C8, UPK1A, MESP2, KIAA1755, SESN3, ADAM19, IL11, FAM180A, DIO2, SYT1, KREMEN2, SLCO4C1, CHST1, ZNF883, CDSN, GSDMA, FLRT2, COL5A1, GAP43, CILP, IHH, CLEC2L, FOXN1, SAMD9, HPN, POU5F1B, PLB1, CPA3, SOWAHA, RIMBP2, SHOC1, HACD1, FGD3, TWIST2, LRRN4, DOC2B, ELOVL3, PLEKHG4B, RTN4R, TMEM40, GALNT14, TRIB3, CACHD1, PPP1R36, DNAAF3, H3C6, SMIM5, KITLG, SCAMP5, CHGB, PODNL1, STK32A, BCAN, PGCKA1, CHRNA1, ABCA4, CLSTN2, ASCL2, CST4, MAB21L4, CDH26, ADAD2, KLK6, LRP1B, ATP1A4, PLLP, PIGZ, KCNK2, H2AC8, P3H3, SGK2, IL1A, MECOM, ZKSCAN7, GSTA1, MTCL3, FA2H, TP73, WDR86, SVEP1, SYNE4, SLC25A27, DDR2, RAB15, ZNF69, GCNT4, NGF, TXK, KIF26A, PTPRN, ATAD3C, PCOLCE, AXL, SLC7A11, SLC9A3, ANKK1, ARSJ, NRP2, EFEMP1, AXDND1, PKIA, CCDC80, FST, CTHRC1, ANO4, SLC38A5, GSTM3, PCDHGB6, DRD1, B4GALNT1, RHPN2, HAPLN4, SFRP2, KLF15, NTN1, PTPRG, METTL27, ATOH8, MT1A, PLEKHS1, RFLNA, CROT, FOXJ1, PXDN, ABAT, ARMH4, SOX9, PLPP7, FAM86B2, TMEM63C, DMBT1, MGLL, SLURP1, GPLD1, TBX15, GJA3, TCN1, WFDC3, ADAMTS16, TRIL, EGR2, IGF2BP3, AOC2, ANO1, LRRC26, TRPM2, PLSCR4, CXCR2, RPL9, EDN2, FHIT, CDX2, ADAMTS15, CALB2, PDPN, AKR1C1, CETP, BICDL2, STXBP1, IZUMO4, SPMIP8, GPC3, ZFHX4, TNFRSF19, RHBG, MYOM3, TMEM97, TFPI, FXYD4, S1PR3, DHRS2, CERS4
Column: 12672_2026_5338_MOESM6_ESM.xls-Sheet1-gene

Paper: PMC13575019
